Source: Rummagene, which extracts columns of genes from supplementary tables. Genes are given as human symbols even where the study used another organism, and not in the table's order.

Genes (19): ATP7A, ATP7B, CDKN2A, DBT, DLAT, DLD, DLST, FDX1, GCSH, GLS, LIAS, LIPT1, LIPT2, MTF1, NFE2L2, NLRP3, PDHA1, PDHB, SLC31A1
Column: mmc1.xlsx-Table_S1-Table_S1_Coproptosis-related_gene_set

Paper: PMC13696371
